Source: Rummagene, which extracts columns of genes from supplementary tables. Genes are given as human symbols even where the study used another organism, and not in the table's order.

Genes (65): EIF4EBP1, PLEKHA2, ESCO2, PLPBP, DDHD2, INTS9, SARAF, ADAM9, LEPROTL1, STAR, PBK, PURG, CHRNA2, NRG1, MBOAT4, NUGGC, PTK2B, BAG4, KCNU1, MAK16, EPHX2, GOT1L1, PNOC, DCTN6, ERLIN2, LETM2, POFUT3, ADGRA2, HMBOX1, KIF13B, ASH2L, SMIM18, UNC5D, UBXN8, TM2D2, NSD3, ADAM32, ADRB3, SCARA5, FZD3, FGFR1, ELP3, ZNF395, DUSP26, TEX15, ZNF703, BRF2, SCARA3, HTRA4, LSM1, CLU, RBPMS, TTI2, PPP2CB, FBXO16, PLPP5, RNF122, TACC1, CCDC25, RAB11FIP1, GSR, WRN, EXTL3, DUSP4, GTF2E2
Column: 12920_2022_Article_1274.nxml--Name
Caption: to contain 65 protein-coding genes using whole-genome sequencing, one of which was FGFR1 (Table **2**)  The deleted genes in this caseADAM32ADAM9ADGRA2ADRB3ASH2LBAG4BRF2CCDC25CHRNA2CLUDCTN6DDHD2DUSP26DUSP4EIF4EBP1ELP3EPHX2ERLIN2ESCO2EXTL3FBXO16FGFR1FUT10FZD3GOT1L1GSRGTF2E2HMBOX1HTRA4INTS9KCNU1KIF13BLEPROTL1LETM2LSM1MAK16MBOAT4NRG1NSD3NUGGCPBKPLEKHA2PLPBPPLPP5PNOCPPP2CBPTK2BPURGRAB11FIP1RBPMSRNF122SARAFSCARA3SCARA5SMIM18STARTACC1TEX15TM2D2TTI2UBXN8UNC5DWRNZNF395ZNF703

Paper: PMC9169259
